Paper: PMC3767332
Source: Rummagene, which extracts columns of genes from supplementary tables. Genes are given as human symbols even where the study used another organism, and not in the table's order.

Column: ISRN.INFLAMMATION2013-496208.nxml--Unnamed_0
Genes (10): IL2, IL18, IL4, IL5, IL13, IL6, IL1B, IL10, IL3, IL7
